Paper: PMC4220711
Gene lists read by software from the paper's tables and supplementary files (Rummagene). Names were converted to human gene symbols, whatever the organism studied; row order is not kept.

Column: fimmu-05-00536.nxml--Unnamed_0
Caption: genes for each mycobacterial infection/control contrast shows that type I interferon-inducible genes such as IFIT**1**  Log2 fold-change values of manually curated genes for several immune-related pathwaysIL-1 signaling genesIL1BIL1AType 1 interferon-related genesIFNB1IFNACCXCL10IFIT2MX1MX2IFNAR1IFNAR2Type 2 interferon-related genesIFNGIFNGR2NF-κB-related genesNFKB1NFKB2TNFIL6
Genes (15): NFKB2, NFKB1, IFNAR2, IL1B, CXCL10, MX1, MX2, IL6, TNF, IFNGR2, IFNG, IFNB1, IFIT2, IFNAR1, IL1A
